Gene lists read by software from the paper's tables and supplementary files (Rummagene). Names were converted to human gene symbols, whatever the organism studied; row order is not kept.

Genes (14): AURKB, CDC7, CDK1, CDK2, CDK5, CDK7, CSNK1A1, EEF2K, MAPK14, PDK1, PDK2, PRKAA1, PRKCB, STK38
Column: NIHPP2025.11.19.689365v1-supplement-1.pdf-19-Subtype

Genes (29): ATM, ATR, BBC3, BCL2, BCL2L1, BLM, BRCA1, BRCA2, CHEK1, CHEK2, DMC1, FANCA, FANCD2, FANCL, FANCM, LIG1, MDC1, NBN, PALB2, POLD2, POLD3, RAD50, RAD51, RAD51C, RAD52, RAD54L, RAD9A, RPA1, TP53BP1
Column: NIHPP2025.11.19.689365v1-supplement-1.pdf-20-30_RPPA_protein_expression

Genes (23): ATM, ATR, BBC3, BCL2, BLM, BRCA1, BRCA2, CHEK1, DMC1, FANCA, FANCC, FANCD2, FANCL, FANCM, MDM2, MRE11, PALB2, RAD50, RAD51, RAD51C, RAD52, RAD54L, TP53BP1
Column: NIHPP2025.11.19.689365v1-supplement-1.pdf-20-Unnamed_6

Paper: PMC12667925
